Source: Rummagene, which extracts columns of genes from supplementary tables. Genes are given as human symbols even where the study used another organism, and not in the table's order.

Genes (6): CXCL9 CCL8 S100B TGFB2 TGFB1 AGER
Column: 41598_2019_Article_51592.nxml--Analytes
Caption: As expected, the direct correlation of the RETN plasma concentration with the genotypes of rs3**2**  The associations of RETN SNP rs3219175 with plasma biomarkersResistinTGFB2TGFB1S100-BMCP-2IL-8sTNFRIsRAGEsTNFRIIsVEGFR2MIG

Paper: PMC6811637
